Paper: PMC10087521
Source: Rummagene, which extracts columns of genes from supplementary tables. Genes are given as human symbols even where the study used another organism, and not in the table's order.

Column: DataSheet_1.docx-1-Gene
Caption: instructions, followed by real-time PCR using SYBR Green mix. Oligonucleotide sequences are listed in **Supplementary Table 1**  Click here for additional data file
Genes (12): BTG1, CCNB1, CCND1, CCNE1, CDK4, CDKN1B, FN1, ITGA5, LRRC4, NBL1, SEMA3B, TNC
